Paper: PMC8110550
Source: Rummagene, which extracts columns of genes from supplementary tables. Genes are given as human symbols even where the study used another organism, and not in the table's order.

Column: 41467_2021_22666_MOESM9_ESM.xlsx-High_entropy_genes-genes
Caption: Supplementary Dataset 6
Genes (232): SV2C, DTHD1, PCDHB4, GPR141, HAVCR1, TCHHL1, MSC, HAVCR2, CEACAM6, SAMD12, NME8, TNFRSF11B, GUCY1A1, PCDHB15, TBXT, CD226, THBS2, PRG4, ITGA4, ST8SIA4, MS4A8, SDC2, PLCE1, TRIB2, GBP3, P2RY1, OXGR1, ACSM6, ARAP2, MUSK, GNAT3, GBP6, AGR3, ADAM22, DSC3, PCDHA4, DECR1, TCN1, WDR36, DCBLD2, DMRTC2, CEACAM3, RFPL4B, TCL1A, PCDHB5, GARIN3, DUSP10, UGT2B17, GPC5, PCDHB10, THRB, CXCL12, GSDMC, SEMA3A, INHBA, IGFBP1, NPHP3, TFPI2, FAM81B, GBP1, NEUROD1, ZBTB20, LPAR1, LY86, NKX6-1, GAS1, GIMAP6, IGSF23, PDE4D, LYPD4, RND3, DPYSL3, FAM110B, DNAJB9, ANKRD50, HAS2, CAMK1G, PTPRK, TP63, NGF, PTPRM, SIPA1L2, NREP, CLEC12A, KCNA2, LRRC18, MITF, SLIT3, TCL1B, GRID1, CEACAM5, LRMDA, IGSF9B, CCDC141, NTRK2, LRRK2, TUNAR, PRDM13, IRAK1BP1, TMEM178B, ELAPOR2, ELMO1, DSG1, LRIF1, AMBN, TFEC, LRRCC1, TSLP, SLCO5A1, S100A11, CABCOCO1, PCDHAC2, PCDHB12, COL25A1, PAX3, ADAMTS1, TRIM42, DSC1, TNFSF4, KCNA3, TNFSF18, CBLIF, PALM2AKAP2, DACT2, MPDZ, ATP6V1G3, ARSJ, CD36, PCDHB8, OR5K2, SMOC2, CFC1, PVR, TPTE2, DSG3, TRPS1, CNR1, GBP7, GBP2, GIMAP5, THSD4, SPACA1, LRRC30, PCDHA7, ASNS, OR2K2, IL15, PCDHA2, GBP5, SEMA3C, PCDHA1, FGFR2, TLE1, RHOBTB1, THEMIS, SHOX2, BNC2, APBB1IP, TAS2R39, OXR1, RSRC1, CEACAM21, HEY2, PCDHA6, CERKL, GIMAP7, PCDHB3, CENPE, MED7, MAN1A1, PCDHB16, DGKI, SULT1C4, PCDHB13, GIMAP1, GBP4, GLB1L2, IGFBP3, DSG2, GNG11, GIMAP2, THAP5, TMEM200A, GUCY1B1, TNC, LDB2, PCDHA10, FAM86B2, RASAL2, SNCA, SAMD3, KCTD12, DSG4, TCF4, PCDHA8, PDGFC, PCDHA9, DSC2, SLAIN1, GIMAP4, ADAMTS9, LAMA1, TAS2R40, PCDHA5, CD53, GNAI1, FRK, SERPINB5, PCDHB11, PCDHA3, BOD1L2, PLK2, CLEC2A, PARM1, TTN, PCDHB2, THBS1, GIMAP1-GIMAP5, LRP2, PCDHB7, RBMS3, B3GAT1, BLID, ZNF521, PCDHB6, SKOR2, SEC16B, PCDHB14, RGS1, DPT, CPQ, CADM1

Column: 41467_2021_22666_MOESM9_ESM.xlsx-Low_entropy_genes-genes
Caption: Supplementary Dataset 6
Genes (472): NDST2, CDK2, TLCD3B, AMHR2, ELMO3, DDB2, DPAGT1, FKBP11, CTDSP1, ZC2HC1C, RMC1, STYXL1, PITX3, MYO1A, TMED4, COX14, SLC39A5, CES4A, PLLP, TMEM219, MRPL53, TOB2, BCL7C, CBLN4, DCTN4, DRC2, SP7, RNF41, RPS6KL1, THAP11, RMDN3, GRB2, ITGB4, SOWAHA, PSEN1, CELF1, ZFYVE19, HMOX2, NEK8, ATP6V0A1, CDK4, SMURF1, ZNF785, ZNF410, PROB1, CCNI2, SDF2, CALHM1, CBFB, HSPB1, SMIM5, KIF3C, LATS1, VAMP5, MATCAP1, STAT3, WNT10B, PMEL, APOF, CARMIL2, JADE2, CALHM3, ETF1, TUBA1C, TMEM151B, RTKN, PLAU, ANKRD52, SLC23A1, DNAJC28, ESPL1, SMIM3, ATP5F1B, CBX5, TBX6, PCMT1, AMBRA1, RIPOR1, PRR14, SON, GDF9, SLC35B2, ATP5MC2, MYL6B, NDST1, PRRT4, SEPHS2, ARHGEF25, STOX1, ATP5MK, SPI1, TMEM25, DDHD2, CIAO2B, TLCD1, PSMB10, ZBTB1, RSPRY1, IL17B, CTCF, COPZ1, SMARCC2, AGRP, RRAD, RPL23A, VCL, SLC11A1, RPL41, HSP90AB1, ACYP1, FAM180B, FHOD1, RNF40, LLGL2, SRCAP, HSPA4, TRAF4, WDR54, TMEM120A, PCYOX1, LEAP2, COQ10A, MVP, BLM, HSD11B2, AGBL2, TAF5, IL5, IL17RC, ZDHHC1, LRP1, HIRIP3, PTPMT1, ACD, DOC2A, GARIN1B, MOGS, MDH2, ZCCHC10, BAZ2A, SYNPO, RIOK3, TTC31, KIF3B, NEMF, ITGAL, SHMT2, CDKL3, OPN1SW, NR1H3, DHRS13, EXOC3L1, MAZ, SUOX, SPINT1, TSNAXIP1, SLC9A5, SLC25A19, SLC39A13, CTRL, TARBP2, SLC61A1, PSMC3, MZB1, VAMP8, TRIM8, RAB43, H2AX, NAGLU, EIF2B2, DTX3, LDB1, STAC3, SRRM3, USP39, CNTNAP1, GGCX, EXOC7, NUTF2, FBXL19, B3GNT9, PTGES3, TTLL13, ARPC1B, PNMA1, PSKH1, PAIP2, SLC35D4, ZACN, NAB2, CBL, ZBTB25, SLC29A1, SUPV3L1, PCBP2, GDPGP1, UBE2D2, ZNF774, INO80B, MYOZ3, GTF2F2, RPS26, HARBI1, PAGR1, DUS2, TMEM265, MIDEAS, STAU1, STAT6, ZNF629, RNF181, CDIPT, PFDN5, TUBG2, RAB5B, MYO15B, ZNF48, DDX6, PROX2, FNBP4, COPG1, ELOVL3, XRCC6, ATG13, MDK, PHKG2, PLEKHH3, EMC3, CAPN11, ARFGAP2, ABCG4, DDX27, NOLC1, DNAJC17, LCAT, COASY, SP1, TAOK2, KMT2A, ENKD1, DCTPP1, ECSCR, DCTN2, ZNF689, PARD6A, DPEP2, GLS2, CAVIN1, FLNC, AFF4, UBALD1, ARF3, KBTBD4, SRP68, WNT1, UQCRQ, NPC1L1, PPP1R14D, TMEM50B, AAAS, RANBP10, PA2G4, MADD, SFXN2, GPR84, IKZF4, TPT1, NXPH4, KIF3A, SEMA4B, PRR13, ARF6, TIA1, NHERF4, IDH2, HNRNPA1, CENPT, PGF, MTCH2, TPPP3, KXD1, GART, TSPAN31, CCDC142, DDX28, EDC4, RND1, RBMS2, GFOD2, ZNF768, CES2, PLPP5, UBR5, NOL3, MYBPC3, KIF22, C1QTNF4, HSF4, NEK9, RPUSD3, CREB3L1, PPP2CA, GRPEL2, PTGR2, TMEM208, PHF12, MAT2A, TBC1D10B, FBRS, UBE2B, CACNB3, ESYT1, DPEP3, STING1, HMCES, NGRN, JAGN1, ZNF688, HSD17B1, CS, RBM22, IL17RE, WBP1, AZIN1, ARL2BP, ISY1-RAB43, METTL2B, YWHAG, ASPHD1, DRC12, PLEKHG4, ATF7, DDX46, ZC3H10, PIP4K2C, KIF5A, SEZ6L2, GBF1, DESI1, IRF1, DDN, EGR1, IL23A, MCAM, CES3, SUPT6H, B4GALNT1, INO80E, MYL6, NABP2, ATP6V1F, SKP1, TMEM150A, LRRC36, CNBP, KCTD19, PROCA1, KCTD4, CAMK2B, RAPSN, COXFA4L2, ERBB3, SMAD7, GALR2, ADAM17, YPEL3, FAM222B, ISY1, DDX56, NUDCD3, DDX21, XTBD1, RARG, PPRC1, SHROOM1, NACA, KCTD13, CHRM4, SEPTIN1, PAN2, WBP1L, SAP30BP, ASXL1, FLOT2, ZNF764, GPD1, CD2BP2, RAB34, PHF5A, PSME3IP1, CCDC136, CAMK2G, CSNK1A1, NPFF, CDIP1, PPP4C, PACSIN3, CRTC3, STAT2, DLST, NLRX1, BLTP2, NSD3, PDCD11, TRADD, CCR10, CKAP5, CTF1, CFAP119, DDX23, AGAP2, SLC12A4, HILPDA, ACO2, NEURL1, FBXL8, CDH16, CPSF7, SOS2, SPMIP1, NUP43, CD74, NRN1L, E2F4, ALDOA, REEP2, RECQL5, REV3L, MLX, PCBP1, OS9, C2CD2L, ZNF771, PRRT2, MYL11, CALHM2, ERAL1, NEMP1, NMRAL1, TMEM94, ARL3, MAP3K12, IMPDH1, SDHAF2, DDX50, ZNF747, ACP2, RACGAP1, IQGAP1, ARPC1A, YWHAZ, OGDH, NDUFS3, CIB1, NFKBIE, KIFBP, SEPTIN8, FKBP8, MLH3, IFT46, SPATA24, NFE2, ATP6V0D1, GCHFR, ERLN, CALU, ITGB7, CNPY2, PCYOX1L, HINFP, RPS14, MGRN1

Column: 41467_2021_22666_MOESM9_ESM.xlsx-Low_entropy_gene_enrichment-Genes_in_Gene_Set_K
Caption: Supplementary Dataset 6
Genes (471): CKAP5, FHOD1, ZCCHC10, NACA, DDX6, IKZF4, MZB1, NOL3, CFAP119, TMEM208, SLC9A5, INO80E, VAMP5, ZNF48, LCAT, ERLN, COASY, RPL23A, CALHM2, GPD1, ARF6, KIFBP, INO80B, PTPMT1, ZBTB1, DPAGT1, DDX21, OGDH, RAPSN, DTX3, NEMP1, ERBB3, EXOC7, MYOZ3, DNAJC28, NOLC1, YPEL3, THAP11, TMEM150A, NHERF4, CDIP1, KCTD4, IDH2, PROX2, PLEKHH3, STAT3, KCTD13, COPZ1, GLS2, NFE2, METTL2B, CPSF7, RND1, ARF3, SLC61A1, GRB2, IL17B, EGR1, NRN1L, TAF5, DPEP3, TSPAN31, DDHD2, MLX, LATS1, HSPA4, SEPTIN8, CBFB, CIB1, MTCH2, MYO1A, ATP6V0D1, CALHM1, PCBP1, FKBP8, NLRX1, HARBI1, AGBL2, PHKG2, SPINT1, SLC39A13, HILPDA, ADAM17, CREB3L1, SMIM5, GGCX, TMEM25, KCTD19, TMED4, KIF3C, BLTP2, AGAP2, HSF4, PPRC1, HINFP, HMOX2, KIF22, SRRM3, TTLL13, NUDCD3, PRR14, DCTN4, LLGL2, AFF4, RAB43, NFKBIE, ITGB4, TBX6, PRR13, CAMK2G, ZBTB25, ABCG4, PARD6A, OS9, PLAU, SLC29A1, TPT1, STAT2, ATG13, NDST2, PITX3, SHROOM1, LDB1, RBM22, ETF1, ZFYVE19, SEPHS2, SDF2, DDB2, ZNF629, PSME3IP1, ZC2HC1C, MDK, PROB1, CDK4, PHF12, CD2BP2, NMRAL1, ARHGEF25, AZIN1, DHRS13, RIPOR1, IMPDH1, STAC3, NPC1L1, IL5, CSNK1A1, DDX28, PSKH1, MYBPC3, ISY1, ATP5MK, AMBRA1, RPUSD3, SEZ6L2, SPMIP1, ESPL1, RARG, NEK8, ACP2, RACGAP1, PTGES3, ACO2, SUPV3L1, RRAD, SMARCC2, CS, TRIM8, IL17RE, CD74, SDHAF2, WNT10B, COX14, ASXL1, CBLN4, RBMS2, STING1, CHRM4, IL17RC, TMEM120A, ESYT1, KIF3B, DRC12, ATF7, SFXN2, SLC11A1, TUBG2, MAZ, KMT2A, RNF40, VAMP8, AGRP, PPP4C, SAP30BP, GALR2, SKP1, NEURL1, BCL7C, UBE2B, ELOVL3, FAM222B, TMEM94, CALHM3, ZNF764, SEPTIN1, ANKRD52, CES2, COQ10A, TLCD1, PDCD11, AAAS, MRPL53, ZNF774, MOGS, MIDEAS, TMEM219, ACD, C2CD2L, ATP6V1F, ARL3, PPP2CA, ZACN, RECQL5, SLC12A4, UBE2D2, HMCES, PROCA1, STYXL1, PSEN1, OPN1SW, MCAM, KIF5A, FNBP4, DCTN2, FAM180B, KBTBD4, PLPP5, ENKD1, CENPT, JAGN1, ZNF688, AMHR2, TSNAXIP1, XRCC6, PIP4K2C, ERAL1, CAVIN1, FLOT2, PHF5A, YWHAZ, SEMA4B, USP39, SLC39A5, EXOC3L1, UQCRQ, MYL6, PAIP2, ARFGAP2, SLC25A19, ATP5MC2, SRP68, RAB34, WNT1, CAPN11, ATP6V0A1, DDX56, DCTPP1, MYL11, NAB2, RPS26, DDX23, KXD1, XTBD1, TOB2, IRF1, TUBA1C, IQGAP1, PMEL, YWHAG, SUPT6H, GFOD2, DOC2A, FBXL8, CCDC142, GBF1, UBALD1, CCDC136, NR1H3, APOF, C1QTNF4, COPG1, DESI1, ECSCR, CACNB3, DNAJC17, RPS6KL1, ZNF689, LRRC36, DDN, RPL41, CNPY2, CTCF, PPP1R14D, CAMK2B, NUP43, VCL, IL23A, RIOK3, ASPHD1, PCYOX1L, NPFF, PAGR1, IFT46, RNF41, MADD, B3GNT9, CCNI2, NGRN, MYL6B, GART, HSD11B2, HSPB1, SOWAHA, PA2G4, FKBP11, SP7, LEAP2, CBL, CARMIL2, LRP1, ZNF747, RNF181, PRRT4, NEK9, HSP90AB1, MAT2A, RMDN3, UBR5, SYNPO, PGF, TAOK2, NUTF2, CDH16, H2AX, E2F4, TBC1D10B, SOS2, PCBP2, CIAO2B, EDC4, PRRT2, TARBP2, NXPH4, PSMB10, KIF3A, ATP5F1B, CES4A, DRC2, ZNF771, RAB5B, COXFA4L2, MDH2, FBRS, RPS14, NEMF, RMC1, CRTC3, SLC35D4, STAT6, TPPP3, TTC31, HIRIP3, ITGAL, RSPRY1, FLNC, GDF9, ZNF768, NAGLU, DDX50, REV3L, SRCAP, CNTNAP1, CDKL3, CCR10, ZNF410, MYO15B, GDPGP1, EIF2B2, MATCAP1, CTRL, TLCD3B, SHMT2, SLC23A1, ZNF785, PLLP, NSD3, TMEM151B, PCMT1, WBP1L, MAP3K12, SMIM3, PTGR2, SPI1, ITGB7, ELMO3, PFDN5, GPR84, PCYOX1, ARL2BP, NABP2, SLC35B2, GRPEL2, MGRN1, HNRNPA1, CDIPT, TRADD, SMAD7, REEP2, CTDSP1, SON, ALDOA, RANBP10, ZC3H10, CDK2, NDST1, STAU1, SPATA24, EMC3, DLST, TIA1, CNBP, CBX5, ISY1-RAB43, CTF1, BAZ2A, SMURF1, GTF2F2, GCHFR, DDX46, PNMA1, BLM, DDX27, RTKN, TRAF4, PAN2, NDUFS3, MLH3, CES3, MVP, PSMC3, FBXL19, ARPC1A, ACYP1, CALU, DPEP2, STOX1, CELF1, WBP1, ARPC1B, B4GALNT1, TMEM265, SP1, PACSIN3, ZDHHC1, GARIN1B, JADE2, HSD17B1, DUS2, WDR54, TMEM50B, SUOX

Column: 41467_2021_22666_MOESM10_ESM.xlsx-prostate-Unnamed_6
Caption: Supplementary Dataset 7
Genes (528): KRT12, GLYATL2, PDE10A, BEND4, PCLO, ZNF831, FMNL2, FOLH1, CXCL14, SHISA2, HRH1, GZMK, GPRC6A, TRANK1, TCF4, CPA3, TWIST2, APOH, FLI1, GPR149, RFX6, ADRA1D, KRT24, EXT1, PCDHB1, COL8A1, DEFB4B, B3GALT5, INSYN2B, KCNJ6, TAMM41, MRGPRX1, CREB5, PITRM1, ACKR3, TRIQK, ACSM1, DYNLRB2, ZNF35, PCSK5, RP9, DOK6, TSSK1B, PAX1, THBS1, FPR3, WNT7A, JAG1, SLC5A9, OR52R1, CHST11, CCR5, APBA2, PCDH20, GLYAT, MT1HL1, SYN2, PSAPL1, CWF19L2, RND3, DHX36, CHST9, KRT20, CEACAM4, ONECUT2, KRT33A, ARG1, LRATD2, GIMAP4, ALOX5AP, SYT4, MTR, KCNE1, PABPC4L, FOXD4L3, ACSM3, AVPR1A, DPYSL3, GLYATL1, ALDH8A1, SERPINB2, ZNF599, RHOBTB1, CLMP, CBLN2, TG, IL22, CCDC185, CNTNAP4, NOX4, BOD1L2, PABIR1, SPP2, NR1H4, TP53TG3D, GABRA6, PARD3B, KRT25, AADAC, ITLN2, UGT8, SESN3, RARB, SIX6, IVL, UGT2B11, RALYL, ACOD1, MANEA, CD109, DEUP1, PIP5K1B, NAT1, FAM81B, S100A11, CDYL2, CLIC6, SLC35B4, STC1, TMT1B, SUSD4, GALNT14, PRLHR, SIGLEC15, AKR1B1, TRIM42, SVEP1, HEATR1, TNFSF18, SLC16A12, SLC17A5, SERPINB7, MS4A8, ZNF181, TCL1A, LPAR1, KCTD12, FSTL5, PSG11, MSRB3, ADRA1A, GRIA4, KCNN2, PSG9, SLC22A15, APCDD1, CCDC141, ANKRD7, GUCY1A1, HNRNPD, ARL4C, CEACAM21, RCAN1, CEP85L, STT3B, AXL, CC2D2A, TRIM49C, TPBG, MARS2, ENPP1, SLC30A8, DCT, GABRA1, GIMAP7, NR3C2, KCNJ15, SCGB2B2, PTPN5, GC, PLEKHG1, NGF, RELN, LILRB3, LVRN, KRT23, SERPINB12, CASQ2, TFPI, LRTM1, PPM1H, SMCO4, VANGL2, ACSM2B, RNF182, HGF, CEP295, IFIT3, XDH, STXBP6, PALM2AKAP2, TRPM8, GABBR2, PDSS1, MUSK, TSPAN2, PRKCA, SOX21, BNC1, SPRR2G, CDH7, SLCO5A1, TSHB, ST8SIA3, TMEM252, TMEM26, ALK, FGF7, NETO1, TMEM178B, ST18, HMHB1, GUCY1A2, DRGX, RIT2, CAMK1G, CEACAM7, ATG7, TRIM77, THUMPD1, NHLH1, ABTB3, FRMD3, LRRC9, LY86, SNRK, MIS18BP1, SIRPD, SERPINB10, CNBD1, RP1L1, CCR1, SAMD9L, CD226, CCDC175, IGFBP5, DEPTOR, PCP4, WTIP, SPINK6, NKX2-2, NSMCE3, MCC, CYP2S1, MYBPC1, NPY, SPRR3, CLEC14A, GRM8, ITLN1, ZC2HC1A, DET1, TSPYL5, PTPRQ, MRPS31, RXYLT1, FASLG, TEX101, IGLL1, SLC17A8, NHLH2, AK5, PPFIA2, STRIT1, ARL14EPL, PTX3, COMMD10, MINAR1, SULT1C2, ZNF197, PTN, TUNAR, IL2, CRTAM, RYR2, DIRAS2, GUCY1B1, UBLCP1, CDH19, COL3A1, TCHHL1, MICU3, PREX2, HSPH1, FOXC1, PPP2R2B, ACTN2, CSN1S1, FOXI1, MGMT, POU4F2, EDN3, TBXT, NPVF, STARD3NL, FAM162B, ODAM, ANXA10, CADPS2, MCTP1, ADRA2A, SPIC, RAB12, PLA2G2E, NOVA1, MTHFD1L, CRISPLD1, PRMT8, RFTN2, LHFPL6, CSN2, CCR2, ADGRV1, ZNF30, ZNF502, IFIT2, DNAJC10, JADE1, FBN1, TNFSF4, DRC11, PIGK, HSPA8, SNAI2, JHY, MRGPRX2, TARP, EPHA6, ARL15, PSG1, CEACAM5, DTNA, MAMDC2, ICA1, RFPL4AL1, CEACAM3, NT5C3A, BARX2, CNGB3, FAM170A, SYCP1, ZNF302, SYBU, SDC2, SAXO6, NUAK1, TMEM72, SEMA6A, SLC24A3, KALRN, MTCL1, HSPB3, SH2D4B, ADAD1, STK32A, SERPINB13, CEACAM6, MYLK4, TNP1, LRRN3, SNX18, BRINP3, TBC1D7, FAM133B, FOXO1, CCRL2, SULT1C3, TAF1L, CD244, SLC26A5, SMIM21, COPS8, CPB1, TUBA3C, MAB21L3, HRNR, LCE2D, UST, SLC30A10, SULF2, LOC728392, SEMA3A, STXBP5L, ERG, ETNPPL, VANGL1, HM13, SLC14A1, UBASH3B, SPINK1, GPC5, CYP2F1, VWA5B1, FAM86B2, LCE6A, PSG2, ANKRD30B, GPAM, SPINK13, UGT2B28, PCDHAC2, RUNX1, MED30, SPAM1, FAM184A, SLC4A4, TAB2, ACSL5, AGTR1, ADRA1B, PRDM13, ANO4, OR2K2, GJA10, TFB1M, GPR12, RGS13, NLGN1, TMEM229A, NKD2, CYCS, CDK6, DPY19L2, SERPINB11, PRKACG, MSANTD1, FNDC1, PPP1R14C, CEP112, PCDHAC1, GZMA, PRR27, VCAM1, TRIM64B, ATXN7L3B, SUCNR1, SMIM32, CDO1, TCHH, DRICH1, MTARC1, TIMP4, CCBE1, MRPL15, RBMS1, LDLRAD3, TOX3, POTEE, ADAMTSL3, PKIA, GAS2L3, TUSC3, RPTN, LY9, MUC7, GPR88, CRNN, TTC1, SSTR1, CDK14, VEGFC, JARID2, OR51F1, DUSP26, YTHDC2, PLCH1, ESM1, CCR3, CFTR, ARHGAP24, ITGA8, PTPRR, CARD11, ACTR10, ACSS3, GSDMC, PPARG, IGSF5, RGS1, PCDH10, TRIM36, NOL4, TECTB, CXCL12, ZNF660, SAMD9, AKR1E2, RTN1, EDAR, APP, CPA6, JAKMIP2, IYD, HNF4G, MSR1, PDK4, SLN, SMCP, OPRPN, HTR1F, SORBS1, GIMAP2, ETS1, MME, FRZB, POLE4, SPINK14, SV2C, PGLYRP3, GIMAP6, FOXQ1, RGL4, FUT9, CD83, HSD17B4, DCBLD2, SLC13A1, HYAL4, SRD5A2, RNF145, ASZ1, GULP1, TTC39B, IGF1, STMN2, HLX, CLXN, HS6ST1

Column: 41467_2021_22666_MOESM10_ESM.xlsx-breast-Unnamed_8
Caption: Supplementary Dataset 7
Genes (840): SLITRK6, SCRG1, ZNF433, PLCH1, INSYN2B, CXCL8, PRICKLE2, GPR63, DHX9, MAB21L3, FNDC7, TBX3, SERPINB13, CAMK1G, LRRC9, LRRC8D, CFAP46, LDLRAD4, RHOBTB1, CHN2, SPRY1, TLR5, NPHS2, COL8A1, NRBF2, MTURN, SYK, KIF16B, SNX9, KLHL5, CDKN2AIP, ACSM1, POC5, HIC2, IL6, CD38, NFATC1, RALYL, MDM4, KLHL32, MAP3K4, POU5F1B, FAM149A, APBB2, ANKRD30A, CBLN1, ZNF648, TNIK, SFRP4, LIPK, FAM221A, ZNF726, SLC35F1, BMP3, TNFSF4, TMPRSS6, NSG2, UGT2B4, ERBB4, TOM1, PPFIBP1, NXPE1, NBPF14, SFXN1, SH3TC1, SMAD1, CASTOR1, SLC36A4, SLC10A7, TMEM207, TMEM26, CACNG7, SRFBP1, IFNA1, SMOC2, AFAP1, PTGS1, ST8SIA3, RBPJ, ELF2, THUMPD1, SIRPA, UBE2K, GLDC, RIMBP3, CPQ, RP1, UFL1, ACTBL2, PLRG1, ZNF491, ICOS, TULP4, TUSC1, COL25A1, NXPE4, TMC1, OLFM1, KDSR, ETS1, EDNRA, LRP2, ZSCAN12, DGCR6, C9, ZNF347, NAALAD2, TRPV3, PCNX2, PPP1R15B, SYNDIG1, AGA, TAFA5, RIT2, ABCC9, ATF3, SMCO2, MEOX2, WFDC2, SLC5A1, EOGT, TCAF1, MC5R, RTN4R, ACSM2A, GCA, ZNF354C, ZNF175, XCL1, POTEE, OTOR, ADGRA1, FABP12, BOD1L2, CMAS, ERVV-2, TFAM, DAW1, TRIQK, ERMP1, SPDL1, VPS4B, INSM1, ZNF257, ADGRL2, FGFR3, SOX1, ZNF98, LAMC1, SLIT3, CAPN2, GCFC2, PTHLH, CRTAM, PIGM, GABRA1, ZFAND5, ZDHHC14, ZNF107, MMP20, MSX2, TLL1, FHIP2A, FGFBP2, RORA, OR2B11, TOX3, TGFBR2, BAAT, MUC16, DDTL, CD93, FGFBP1, CPLX2, TTLL2, ADAMTS2, B3GALNT2, NUDT7, PCGF5, CXCL3, ZNF74, TUT7, FCN1, TMEM191C, TMEM144, LRAT, TMEM242, TIMP4, CLEC3A, RNH1, AP1B1, FLRT2, KCNJ8, UBE2U, CDYL2, GRIA2, TTPA, UBASH3B, ITGB8, ZNF138, MPHOSPH6, SPATA4, ZC3H12C, FNDC1, CXCL1, CSGALNACT1, P3H2, BCL2, NLRP3, RBM46, ADAMTS19, ACTRT2, PIK3IP1, SYBU, CLDN16, ZNF799, PDPN, DIP2C, BICC1, SERPINA1, TLK2, LOX, LYSMD3, UAP1, IL22, PNPLA8, MTMR3, CLSTN2, ZNF273, CEP78, SNRPB2, CNIH1, CMA1, DYNLRB2, OR4E2, PERP, CRISPLD1, GADL1, ROR1, MED12L, NOS1, MANEA, TMEM273, DHX15, OSBPL3, EDEM1, UBTFL1, MYH14, RTN1, PMP2, OSTC, RXFP1, DEFB131A, CABP7, CDC42EP1, DPRX, COL14A1, NELFA, GRIK3, SIGLEC10, TTC34, RIMBP2, MSANTD1, DEUP1, DGCR6L, SLC16A12, GPR161, MTARC1, TXN2, SGMS2, RBFOX2, HHAT, TDRD5, ST8SIA2, NMUR2, OR2A5, SOD3, SERPINB12, ZMYND11, DUSP18, STK31, YPEL1, VAT1L, BSX, IL26, LRRC39, ZNF492, UGT2B11, CBLN2, ENTREP2, GASK1B, EBF1, LRRC38, SERPINA10, MC2R, AFF3, DRD1, MAP3K21, OPRPN, SAMD5, F11, FERMT1, UBE2L3, PANK1, FASLG, TDO2, PDE1A, GYPA, POU4F2, TMEM156, SOD2, CAMSAP2, SLC71A1, KCTD17, NYAP2, PRLR, STAC, ADAM2, HHIPL2, GPR141, PRR5, GNG4, CRMP1, LEFTY2, MEF2C, TMEM128, KSR2, NDST3, ZNF429, PTPRM, OR2F2, ARHGAP29, BMP2, PHACTR1, TARP, ZNF474, HMX1, ARL8B, CFAP45, ID4, NEIL3, CA1, GLYATL2, KCNH1, ASZ1, BIN1, ZNF99, ZNF239, MMP7, CTSO, NKAIN3, GLRA1, ARAP2, DDX10, WTAP, PRDM8, PSMG1, THOC5, SLC22A6, SERPINB5, ATG4C, CST4, WDR19, ZNF708, LRRC18, ZNF274, GGTLC1, ANXA10, CYP2U1, SERPINB10, IL21, HEY2, GJD4, FUT9, GUCY1B1, PRND, APOL1, RFX8, OCA2, TAS2R16, NEFH, ZNF454, LYPD6B, COL5A1, MS4A2, SEC14L4, TRPC6, PGK2, ZNF493, LAMC2, PKD1L3, PGM1, NAB1, SDE2, CHRNA9, HSD17B7, RARB, RAB6D, BBS7, FRMD3, PLPPR1, ZNF675, IDNK, GABRB2, FBXL5, TEX48, AGBL3, GK2, RBMS3, MMAA, MTAP, UGT8, SEMA6A, IRF2BP2, TNFSF8, GNAI1, NDST4, GREM2, ZNF730, TRMT11, LNPK, MSMO1, DCTD, KNDC1, PITX2, ROBO2, CCDC74A, GYPB, CENPF, PLCXD2, LAMB3, ZNF486, ABCD3, SNTG2, CD101, LPIN2, FYB1, CDKN3, CADPS2, RUNX1T1, CDC42BPA, SERPINB7, RICTOR, MLANA, ARHGAP24, NLRP12, ADCYAP1, RFC1, ADRA2A, TMEM108, ANXA1, FOXB1, RABIF, PCDHB2, LIPM, PLCL2, ANO2, ENPP1, FOXO1, MAD2L1, POU2F1, NTPCR, CUBN, CTTNBP2, RHAG, CA3, KLKB1, LAX1, CFTR, TNFSF15, LYST, MS4A13, GRXCR1, OR10G2, FAM163A, VEGFC, KIF14, MS4A8, CYYR1, HTRA3, JHY, FAM174B, CHORDC1, SNAI2, TMPRSS5, CA2, BRINP1, FSTL5, DIRAS2, TRPC7, GLRB, GARIN4, TIMP3, MYH9, NKX6-1, ZNF738, GUCY1A1, ADD1, ACSM2B, LGALS2, PIK3C3, FGF2, TFAP2B, BFSP2, FLT4, KLHL20, FREM1, HORMAD2, AUTS2, ZNF676, DACT2, KLRF1, KLF12, TLR3, PGR, MACC1, PRSS16, SKAP2, STXBP5L, HUNK, CSN1S1, TRIM49C, DTNA, CYSLTR2, ZNF519, OR6B1, SMIM31, SMTN, FBXO33, KCNU1, MS4A4A, DCHS2, OR2F1, SLC22A8, SPACA7, PTPN14, PALM2AKAP2, GGH, CCN6, SIPA1L2, F3, PRNP, AMTN, FABP5, GYPE, OTOP1, PCDH10, UNC93A, NAA11, OLFM4, NREP, DAB2, TBCE, CCDC175, ZFP2, RGS12, HRH2, COLEC12, IGF2R, KCNIP4, ASTN2, TARBP1, NBPF15, DCBLD1, ZNF737, ZNF8, BET1, NCAM2, SERPINA6, SERPINB2, GPR139, CSN2, CACNG8, NXPH1, CREG2, RCBTB2, CXCL12, MED30, LY86, ETS2, ADCY1, PPP2R2B, MROH5, NVL, OSBP2, POPDC3, DTHD1, CLRN1, CLMP, STXBP6, IRF6, LURAP1L, OTUD4, MS4A1, STXBP3, TP53BP2, AHSP, MCM9, DOCK2, TEX47, CST1, SLC25A1, STC1, TNFRSF11B, NOX4, DDX59, FGF5, SLC24A3, CD36, CFHR5, MS4A6E, TNFSF18, MS4A5, ITGB1, GALNT17, LIPN, ZNF90, PDCD1LG2, LIMK2, ELMO1, SALL3, PAPPA, SH3RF1, RCOR3, MINAR1, TLR2, UGT2B28, FHL5, NME8, UGT2B7, OTOL1, GSDMC, TMED3, NXPE2, FGG, SCARF2, CWF19L2, CLDN5, MYLK4, GAL3ST1, CCDC80, CDK14, HSPH1, LRTM1, TSHZ2, THSD7A, GLYAT, PIEZO2, SUSD2, CST2, MAPK1, ESD, PPP4R4, AADACL3, ASCC2, CDH1, ABCB4, ZNF208, NSMCE3, SHCBP1L, CLDN1, RGS7, TBXT, NKX6-2, BBS9, TFB1M, CREB5, SLC38A11, PEX7, TIPRL, GUCY1A2, NTN1, MUC7, EXT1, PIK3C2B, MYO16, PCP4, NOCT, ZNF879, PDGFC, KLHL12, KCNA6, GIMAP2, ASB5, RHOH, PPP2R5A, MRGPRX2, MAP4K4, IRS2, SEC14L6, AKR1B1, FLRT3, ZNF544, C1QTNF6, ZNF43, TBX1, ASIC5, PDS5A, FAM170A, DRG1, SLC25A18, NUS1, APOL3, DGKG, PDE7B, GABRG2, PRAMEF1, SEMA3E, NPFFR2, TLR1, UHRF2, ZNF724, SMIM14, NUAK1, MS4A6A, SFMBT2, CFHR2, KLB, FAM135A, MTFP1, CALB1, LRRC4B, GFRA2, SIRPD, COLEC10, MYC, NDUFAF4, ZNF443, ZNHIT6, ATP8A1, TLR10, PHLPP1, SKOR2, TCF20, LRP12, MTX2, CCDC134, C1QTNF7, XCL2, PATZ1, ZNF485, UMOD, TMEM191B, ABLIM2, IL2RB, ROS1, ZBED2, ZNF729, SLC13A1, DECR1, PPM1F, CLDN20, WNT2, RASSF6, STARD3NL, GP2, HNRNPCL2, CD274, LARP1B, INTS10, MAS1, CLXN, CYFIP2, JAG1, KCNH7, SLC27A6, NRSN1, SERPINB11, LINGO2, TUBB8, CA4, AGXT2, CYCS, TSPYL5, PARD3B, CBR4, NBPF6, GPR26, NPTX2, KDM4C, RPS6KA2, FOXI1, MAP10, NALF1, SP8, MS4A12, BLTP1, SPINK13, CC2D2A, NPY2R, GRM6, DBT, NFIB, ADGRA3, ADRA1D, ZNF682, ZNF626, ADAM18, DUSP10, ABCA13, KCNN2, KCNJ15, TNIP2, UBE2D1, RNF4, GPX6, TMEM181, GAPT, IGSF21, ONECUT2, TTC29, ARHGAP15, ETNPPL, ENPEP, ZNF728, CXCR4, EPHA7, NPSR1, NFAM1, SNPH, NRXN3, CST5, SREBF2, CDON, ZSCAN23, FZD8, CCDC188, ADGRV1, FAM193A, SSTR3, PDYN, FLI1, COA6, CHRM1, OR2Y1, LYPD6, CYP2J2, SVEP1, PKP1, TNFSF13B

Column: 41467_2021_22666_MOESM10_ESM.xlsx-pancreas-Unnamed_7
Caption: Supplementary Dataset 7
Genes (124): TEX101, TRIL, UST, KLF9, MPP7, YPEL5, THUMPD2, PCDH9, ZC3H12C, FAM184A, SLIT3, PSG8, HOOK1, DHRS7, KIF6, ERVV-2, GP6, ADRA2A, ADCK1, IGLON5, ZNF235, NEDD9, PIK3R1, ZNF845, HECTD2, CCDC6, FRAS1, SESN3, XPNPEP1, EBAG9, NKAIN3, CEACAM8, TSSC4, FAM86B1, ADD3, SMAD9, EBF1, VEGFC, ADTRP, VTA1, LBH, RIPOR2, BBS9, PTPRM, ATP9B, DYRK2, LAYN, SLC14A2, KHDC1L, TOM1, NME2, NCR1, ADGRG6, STK32A, MBP, GADL1, KCNQ5, MOCS1, BOC, JAK1, RP9, MRLN, RAB39A, BMP7, CARMIL1, DAAM1, DPYSL3, DAAM2, PPP2R1A, PHLDB2, DCK, SLC16A9, ZNF677, KCTD12, PLET1, SMIM21, DZIP1L, RASGEF1B, MGAT5, ZNF233, STT3B, IL21, KLK4, TMEM170B, FLNB, RAPGEF5, FOXO1, COX18, ZNF227, NUP210, ZNF347, KIR3DL1, PCNX4, RMP64, POU2AF1, SETBP1, ZNF841, A4GNT, GPRIN3, TTR, ACOD1, FDX1, NMBR, PPM1A, IGFBP5, STEAP1B, DECR1, PDE7B, EPHA7, LAIR2, SLC35F2, KLHL25, MRPS31, PSG9, RBP1, NPVF, TEAD4, MRS2, PCGF5, RBP2, GCSAM, SCGN, DPRX, CHN2
